Paper: PMC10727522
Source: Rummagene, which extracts columns of genes from supplementary tables. Genes are given as human symbols even where the study used another organism, and not in the table's order.

Column: Supplementary_material-Suppl.1-s1.docx-0-gene_name
Genes (16): CCL13, CCL14, CCL17, CCL18, CCL19, CCL2, CCL20, CCL21, CCL22, CCL25, CCL3, CCL4, CCL5, CCL8, XCL1, XCL2

Column: Supplementary_material-Suppl.1-s1.docx-0-gene_name_1
Genes (16): CCL26, CCL27, CCL28, CX3CL1, CXCL1, CXCL10, CXCL11, CXCL12, CXCL13, CXCL14, CXCL16, CXCL2, CXCL3, CXCL5, CXCL6, CXCL9

Column: Supplementary_material-Suppl.1-s1.docx-2-id
Genes (11): CCL14, CCL20, CCL21, CCL26, CCL5, CXCL1, CXCL12, CXCL2, CXCL3, CXCL5, CXCL6

Column: Supplementary_material-Suppl.1-s1.docx-3-id
Genes (9): CCL14, CCL20, CCL21, CCL26, CCL5, CXCL2, CXCL3, CXCL5, CXCL6
